Source: Rummagene, which extracts columns of genes from supplementary tables. Genes are given as human symbols even where the study used another organism, and not in the table's order.

Genes (8): ADH4, APOC1, CALU, CDC20, CDCA3, CYP2C9, TRNP1, YWHAQ
Column: DataSheet_1.xlsx-S4-Table-S4_Primer_sequences_used_in_this_study; DataSheet_1.xlsx-S5-Table-S5_Antibodies_used_in_this_study
Caption: this study. These detailed clinical information about 685 patients with HCC was presented in **Tables S1, S2**  Click here for additional data file

Genes (23): ABAT, ABCD1, ACADM, ACP5, ADAM28, ADAMTS3, ADRM1, AIF1, AIM2, AKT3, ASB2, ASGR2, B3GAT1, BTN2A2, CBX6, CCL3L1, CCR2, CD22, CD70, CREB5, CYP27A1, GIPR, IL17A
Column: DataSheet_1.xlsx-S6-Unnamed_1
Caption: this study. These detailed clinical information about 685 patients with HCC was presented in **Tables S1, S2**  Click here for additional data file

Genes (22): AHCYL1, AHSA1, AQP9, AXL, BIRC3, C1QC, CCL1, CD101, CD14, CD180, CD72, CDA, CDK5R1, CFP, CPA3, CSRP2, CYBB, DAB2, DDX55, IL17RA, SMCO4, TBX21
Column: DataSheet_1.xlsx-S6-Unnamed_2
Caption: this study. These detailed clinical information about 685 patients with HCC was presented in **Tables S1, S2**  Click here for additional data file

Genes (23): ADAM8, ALDH1A2, ASGR1, BRIP1, BST2, BTN3A2, C1GALT1C1, C2CD4A, C5orf15, CAPG, CCL14, CD109, CD2, CD79B, CHST15, CLEC5A, CMA1, DAPK1, DDX17, DYRK2, IRAG2, NIBAN3, PDCD1
Column: DataSheet_1.xlsx-S6-Unnamed_3
Caption: this study. These detailed clinical information about 685 patients with HCC was presented in **Tables S1, S2**  Click here for additional data file

Genes (23): AHCYL2, ALDH3A2, BCL6, BLK, C1orf54, C2CD4B, CCL20, CCL23, CCL3L3, CCT6B, CD1D, CD86, CDH2, CDHR1, CNPY3, CTSG, DLC1, FCRL1, FOSB, FOXP3, HIGD1A, RPL37A, S100A12
Column: DataSheet_1.xlsx-S6-Unnamed_4
Caption: this study. These detailed clinical information about 685 patients with HCC was presented in **Tables S1, S2**  Click here for additional data file

Genes (23): ALCAM, ALDH9A1, APOBEC3A, ARHGAP15, CA2, CARD8, CCL26, CCL4, CD19, CD200, CD207, CD37, CNPY4, CRTAM, CXCR4, DCAF12, DNAJC12, FCRL3, IDH3A, ITGA4, NOTCH3, RRP12, UPK3A
Column: DataSheet_1.xlsx-S6-Unnamed_5
Caption: this study. These detailed clinical information about 685 patients with HCC was presented in **Tables S1, S2**  Click here for additional data file

Genes (23): ACTG1, AKR7A3, ALOX15, B3GALNT1, CASP5, CCL18, CCL5, CD300LB, CD302, CD3D, CD83, CPM, CREB1, CSF2RA, DRC2, DUSP6, DYNLL1, FCGR2A, FCRL5, GPR183, IL3RA, L1CAM, MS4A1
Column: DataSheet_1.xlsx-S6-Unnamed_6
Caption: this study. These detailed clinical information about 685 patients with HCC was presented in **Tables S1, S2**  Click here for additional data file

Genes (23): AMT, ANXA5, ATP5F1B, BBS12, CCNB1, CD209, CD3E, CD84, CEACAM3, CNR1, CRTC2, CTSZ, FCGR2B, FCN1, FCRLA, GNAI1, GPR137B, GPRC5C, LIPA, MAGED1, MMP25, NR4A3, TNFRSF17
Column: DataSheet_1.xlsx-S6-Unnamed_7
Caption: this study. These detailed clinical information about 685 patients with HCC was presented in **Tables S1, S2**  Click here for additional data file

Genes (21): ARL1, ATP5MG, ATP6V1B2, BST1, CCR7, CD33, CD3G, CNR2, CRTC3, CXCL1, FCGR3A, FGF2, FTL, GRIN1, HAL, HDAC9, IL17C, LAMP3, LRP1, NUCB2, ST3GAL6
Column: DataSheet_1.xlsx-S6-Unnamed_8
Caption: this study. These detailed clinical information about 685 patients with HCC was presented in **Tables S1, S2**  Click here for additional data file

Genes (23): ATIC, ATP6V1A, CD151, CD36, CD69, CFL1, CSF2, CYTH1, DEPDC5, DUSP2, EIF1, FERMT3, GNG7, GPR18, HDGFL2, HLA-DQA1, HLA-E, HSPA6, IL17F, INKA2, LRRC42, NRP2, OFD1
Column: DataSheet_1.xlsx-S6-Unnamed_9
Caption: this study. These detailed clinical information about 685 patients with HCC was presented in **Tables S1, S2**  Click here for additional data file

Genes (23): ATP5F1A, BCL2L1, CD47, CD8A, CDK5, CEBPA, DAXX, DAZAP2, EIF4A1, ESCO2, FFAR2, GPSM3, HVCN1, IL17RC, ITGA9, KLRC1, KRT86, MARCO, MICAL3, OGT, OSBPL1A, PDE6C, PORCN
Column: DataSheet_1.xlsx-S6-Unnamed_10
Caption: this study. These detailed clinical information about 685 patients with HCC was presented in **Tables S1, S2**  Click here for additional data file

Genes (23): ADA2, C1QB, CAPZA1, CD48, CETN3, CTBS, DGKH, ETS1, FPR1, FUT4, IL10RB, IL17RE, IL18BP, MAK, MLST8, MMP12, PDE4B, PDIA4, PKD2L2, PSMC4, RNASE3, RUBCN, SPIB
Column: DataSheet_1.xlsx-S6-Unnamed_11
Caption: this study. These detailed clinical information about 685 patients with HCC was presented in **Tables S1, S2**  Click here for additional data file

Genes (22): CD52, CLEC10A, CSE1L, CXCR1, DLL4, ELMOD3, EXO1, FPR2, GPR65, HLA-DOB, ICAM2, IL23A, IL4R, KLRF1, LILRA5, MNDA, NCF1, PHLDA1, S100A4, SERTAD2, SNURF, UPP1
Column: DataSheet_1.xlsx-S6-Unnamed_12
Caption: this study. These detailed clinical information about 685 patients with HCC was presented in **Tables S1, S2**  Click here for additional data file

Genes (21): CD53, CLEC4A, DPYD, ENTPD5, EXOC6, FRAT2, GEMIN6, HIVEP2, IL21R, IL32, IL5RA, ILDR1, ITGAL, LGALS1, MRC1, PLA2G4A, RDX, SIGLEC8, SIRPA, SPCS3, STEAP4
Column: DataSheet_1.xlsx-S6-Unnamed_13
Caption: this study. These detailed clinical information about 685 patients with HCC was presented in **Tables S1, S2**  Click here for additional data file

Genes (23): CCNA1, CD59, CSF1R, ERBB3, GNLY, GPR27, IARS1, ITGAM, KIR2DS1, LAMP2, LONRF3, MAPK7, MARCKSL1, METTL21A, MGAM, MS4A6A, P2RY10, P2RY14, PNOC, RAB27B, RRAGD, SLC6A4, TMED2
Column: DataSheet_1.xlsx-S6-Unnamed_14
Caption: this study. These detailed clinical information about 685 patients with HCC was presented in **Tables S1, S2**  Click here for additional data file

Genes (23): BTNL8, C5AR2, CD6, CEACAM8, CTSS, DACH1, ENG, F11R, FCRL2, GPT2, ITK, KIR2DS2, KLHL7, LILRB5, MBP, PARVG, PELO, PTGS2, RBMS3, SH2D6, SP100, TACSTD2, TOGARAM2
Column: DataSheet_1.xlsx-S6-Unnamed_15
Caption: this study. These detailed clinical information about 685 patients with HCC was presented in **Tables S1, S2**  Click here for additional data file

Genes (22): BACH2, CD68, CLIC2, CXCR2, DAPK2, EGR3, FCAR, GZMA, INPP5F, KIF11, KIR2DS5, KLRG1, KRT80, MMP15, NOS2, PLEK, PSAP, RNASE2, RNF125, SYNM, TNIP2, TXNIP
Column: DataSheet_1.xlsx-S6-Unnamed_16
Caption: this study. These detailed clinical information about 685 patients with HCC was presented in **Tables S1, S2**  Click here for additional data file

Genes (22): ABCA1, ADGRE3, CD7, COX7A2L, CR2, CYRIA, DPP4, GZMH, HSPA4, IGF1, KNTC1, LAMC1, MS4A2, PILRA, PNPLA6, PRSS23, PTGER2, RAB38, SRA1, STAP1, TMPRSS3, TNFRSF10C
Column: DataSheet_1.xlsx-S6-Unnamed_17
Caption: this study. These detailed clinical information about 685 patients with HCC was presented in **Tables S1, S2**  Click here for additional data file

Genes (19): ABCB1, BASP1, CD96, CREB3L4, FASLG, GATA3, GZMK, HSPB6, ITGA2B, LCORL, LRRC32, NUF2, PLAU, PTGES2, PTGIR, TAGAP, TCL1A, TMBIM6, TNFRSF6B
Column: DataSheet_1.xlsx-S6-Unnamed_18
Caption: this study. These detailed clinical information about 685 patients with HCC was presented in **Tables S1, S2**  Click here for additional data file

Genes (19): ADAMTS12, AKNA, BIRC5, CFHR3, CSF1, CSF3R, FCGR1A, GABARAP, IGSF6, IL2RB, ISM2, LMNB1, MC5R, PQBP1, PRC1, S100A8, ST8SIA4, TREM1, ZCCHC2
Column: DataSheet_1.xlsx-S6-Unnamed_19
Caption: this study. These detailed clinical information about 685 patients with HCC was presented in **Tables S1, S2**  Click here for additional data file

Genes (17): ANK1, ARHGAP25, CDC25C, CHRM3, CSNK2A2, FN1, GPX1, HK3, ITIH2, LCK, MICA, PSAT1, S100A9, SLC18A2, STAB1, TEX264, TREML1
Column: DataSheet_1.xlsx-S6-Unnamed_20
Caption: this study. These detailed clinical information about 685 patients with HCC was presented in **Tables S1, S2**  Click here for additional data file

Genes (16): AMPD2, ANKRD22, CCL21, CDC7, CLEC7A, CSTA, FSTL1, IKZF1, KDM4C, KRT23, MPL, MPZL1, NCAM1, RGS1, RHOA, VNN1
Column: DataSheet_1.xlsx-S6-Unnamed_21
Caption: this study. These detailed clinical information about 685 patients with HCC was presented in **Tables S1, S2**  Click here for additional data file

Genes (15): B3GALT2, CD27, CENPF, CLTB, COL23A1, CSTB, FABP1, FES, FUCA1, KIR2DS4, NCR2, NKG7, PROK2, RTKN2, SLC25A37
Column: DataSheet_1.xlsx-S6-Unnamed_22
Caption: this study. These detailed clinical information about 685 patients with HCC was presented in **Tables S1, S2**  Click here for additional data file

Genes (15): C1orf162, CAMTA1, CD38, COL4A4, CTPS1, CXCR6, FABP5, GBP3, KIRREL3, NPL, NRP1, PIK3IP1, RALB, SAMSN1, TNFSF14
Column: DataSheet_1.xlsx-S6-Unnamed_23
Caption: this study. These detailed clinical information about 685 patients with HCC was presented in **Tables S1, S2**  Click here for additional data file

Genes (14): CCR9, CLEC17A, COL5A3, CTSD, DHFR, FADD, FZD2, GLS2, PDCD1LG2, PTRH2, RETNLB, SDCBP, SELL, TREML4
Column: DataSheet_1.xlsx-S6-Unnamed_24
Caption: this study. These detailed clinical information about 685 patients with HCC was presented in **Tables S1, S2**  Click here for additional data file

Genes (14): CD40, CLEC9A, DAB1, EVI5, FST, GASK1B, GRB2, MFAP3L, NFATC2IP, PDCD6, RNF141, TIMM13, TRAT1, VNN2
Column: DataSheet_1.xlsx-S6-Unnamed_25
Caption: this study. These detailed clinical information about 685 patients with HCC was presented in **Tables S1, S2**  Click here for additional data file

Genes (12): DLEU7, GATA2, GSTA4, HNMT, LST1, MICB, MINPP1, PRDX1, PTGDR2, SEC14L1, XPO6, ZAP70
Column: DataSheet_1.xlsx-S6-Unnamed_26
Caption: this study. These detailed clinical information about 685 patients with HCC was presented in **Tables S1, S2**  Click here for additional data file

Genes (11): BCL2, CLEC4C, DOC2B, GMPR, HELLS, IFT80, KIR2DL1, MSRB1, RAE1, RPS24, SLC15A3
Column: DataSheet_1.xlsx-S6-Unnamed_27
Caption: this study. These detailed clinical information about 685 patients with HCC was presented in **Tables S1, S2**  Click here for additional data file

Genes (10): CD4, CDC5L, EMP1, EMP3, HDC, IL26, KIR2DL3, RAET1E, RPS7, TNFAIP2
Column: DataSheet_1.xlsx-S6-Unnamed_28
Caption: this study. These detailed clinical information about 685 patients with HCC was presented in **Tables S1, S2**  Click here for additional data file

Genes (10): CD300LF, F12, FGF18, HEY1, KIR3DL1, LAIR2, NME8, RPS9, SIGLEC7, UBD
Column: DataSheet_1.xlsx-S6-Unnamed_29
Caption: this study. These detailed clinical information about 685 patients with HCC was presented in **Tables S1, S2**  Click here for additional data file

Genes (9): ABTB1, ACTR3, DBNL, FRMD4A, FURIN, FUT5, HOXA1, KIR3DL2, SIGLEC9
Column: DataSheet_1.xlsx-S6-Unnamed_30
Caption: this study. These detailed clinical information about 685 patients with HCC was presented in **Tables S1, S2**  Click here for additional data file

Genes (9): CCL13, CRYBB1, FZR1, GAB3, HS2ST1, KLHL21, NCR1, RAB1A, TYRO3
Column: DataSheet_1.xlsx-S6-Unnamed_31
Caption: this study. These detailed clinical information about 685 patients with HCC was presented in **Tables S1, S2**  Click here for additional data file

Genes (7): CHST12, FOSL1, GATM, HRH1, HS3ST1, PHRF1, SLA
Column: DataSheet_1.xlsx-S6-Unnamed_32
Caption: this study. These detailed clinical information about 685 patients with HCC was presented in **Tables S1, S2**  Click here for additional data file

Genes (7): BCL11B, CLIC3, GFPT2, HLA-DQA2, IGFBP5, TSLP, WNT5B
Column: DataSheet_1.xlsx-S6-Unnamed_33
Caption: this study. These detailed clinical information about 685 patients with HCC was presented in **Tables S1, S2**  Click here for additional data file

Genes (6): CDH3, GPR25, IVNS1ABP, KANK2, SIGLEC5, SLC7A7
Column: DataSheet_1.xlsx-S6-Unnamed_34
Caption: this study. These detailed clinical information about 685 patients with HCC was presented in **Tables S1, S2**  Click here for additional data file

Genes (6): GREM2, KIR2DL2, LDB3, MYL6B, SLAMF9, SPP1
Column: DataSheet_1.xlsx-S6-Unnamed_35
Caption: this study. These detailed clinical information about 685 patients with HCC was presented in **Tables S1, S2**  Click here for additional data file

Genes (109): ABCB4, ADH1B, ADH4, ADH6, ADNP, ANGPTL3, AOX1, APAF1, APOC1, AQP9, AURKB, BAAT, BAIAP2L2, BAZ2A, BCL9L, BHMT, BIRC5, C4BPA, C6, C8A, CALU, CDC20, CDCA3, CDO1, CDT1, CENPM, CENPW, CFHR4, CFHR5, CPB2, CPN2, CPS1, CTH, CYP1A2, CYP2C8, CYP2C9, CYP2E1, CYP3A4, CYP4F2, CYP8B1, DCAF16, DCAF7, DEK, DLG5, DMGDH, DNASE1L3, DUSP9, E2F1, F13B, FMO3, FOXQ1, GINS2, GLYAT, GPT2, GYS2, HAO1, HLTF, HMGN4, HPD, HSD11B1, INCENP, ITPKA, KPNB1, LAMB1, LAMC1, LECT2, LRIG3, MAL2, MBL2, MIS18BP1, MYBL2, NAT2, NRM, OTC, PAFAH1B3, PCK1, PFKFB3, PLG, PRRC2A, PRRC2C, PTTG1, RAI1, RAP2A, RBL2, RECQL4, RNASEH2A, SAA4, SEC14L2, SLC25A24, SLC46A3, SMC2, SMC3, SMC4, SPHK1, SRD5A2, TAT, TFDP1, TK1, TMSB10, TRNP1, TROAP, TTR, TUBA1B, UBAP2L, UBE2C, UBE2S, UPK3A, YWHAQ, ZDHHC20
Column: DataSheet_1.xlsx-S8-Table-S8_Prognostic_analysis_of_112_DMR_phenotype-related_genes_using_a_univariate_Cox_regression_model
Caption: this study. These detailed clinical information about 685 patients with HCC was presented in **Tables S1, S2**  Click here for additional data file

Paper: PMC9459088
